Paper: PMC9247824
Gene lists read by software from the paper's tables and supplementary files (Rummagene). Names were converted to human gene symbols, whatever the organism studied; row order is not kept.

Column: main.nxml--Locus
Caption: GWAS of spleen iron, seven loci reached genome-wide significance (p < 5e−8; Figure 3, **Table 2**)  Fine-mapped lead SNPs from GWAS of spleen ironMS4A7/MS4A14SPTA1ANK1SLC40A1PRPF4KLHL29
Genes (5): SLC40A1, KLHL29, PRPF4, ANK1, SPTA1

Column: mmc2.xlsx-Table_S9-gene_id; mmc2.xlsx-Table_S9-gene_name
Caption: Data S1. Tables S4–S6, S9, and S10
Genes (7): SPTA1, SLC40A1, MS4A7, PRPF4, KLHL29, CDC26, ANK1
